Paper: PMC6133715 (part 1 of 7)
Gene lists read by software from the paper's tables and supplementary files (Rummagene). Names were converted to human gene symbols, whatever the organism studied; row order is not kept.

Column: NIHMS979718-supplement-Sup_Table_3.xlsx-Fig1a_Markers_Cell_Cluster-Unnamed_0
Caption: a reproducible distribution of cell types across patients (Fig. 1b,c; Extended Data Figs. 1c–e&2a–e; **Supplementary Table 3**)
Genes (855): A2M, ABCA13, ACKR1, ACSL4, ACTG1, ACTR2, ADAM28, ADAMTS1, ADAMTS5, ADGRL4, ADH7, ADIRF, AEBP1, AGR2, AGR3, AHNAK, AHR, AIF1, AK7, AKAP14, AKAP9, ALAS1, ALCAM, ALDH1A1, ALDH3A1, ALDH3A2, ALDH3B1, ALOX15, ALOX5AP, ANKRD66, ANKUB1, ANXA1, ANXA11, ANXA13, ANXA2, APLP2, APOD, APOLD1, APP, AQP3, AQP5, AREG, ARHGAP18, ARHGDIB, ARL3, ARMC3, ARPC1B, ARPC2, ARPC3, ARPC5, ASAH1, ASS1, ATF3, ATP1B1, ATP5F1E, ATP5IF1, AZGP1, B9D1, BBOF1, BCAM, BCL2A1, BEX3, BGN, BTG2, C12orf75, C19orf33, C1R, C1S, C21orf58, C5AR1, C6orf118, C6orf58, C7orf57, CA2, CABCOCO1, CALCRL, CALD1, CALM1, CAPG, CAPN13, CAPS, CAPSL, CAST, CATSPERD, CAV1, CAVIN1, CBR1, CC2D2A, CCDC146, CCDC17, CCDC170, CCDC39, CCDC78, CCL2, CCL28, CCL3, CCL4, CCL5, CCN1, CCN2, CCND2, CD14, CD164, CD2, CD34, CD3D, CD44, CD52, CD55, CD68, CD69, CD79A, CD82, CD83, CD9, CD93, CD99, CDH11, CDH26, CDHR3, CDHR4, CDS1, CEBPD, CES1, CETN2, CFAP126, CFAP144, CFAP157, CFAP210, CFAP221, CFAP251, CFAP263, CFAP276, CFAP298, CFAP300, CFAP36, CFAP43, CFAP44, CFAP45, CFAP53, CFAP70, CFAP73, CFAP90, CFAP95, CFH, CFI, CFL1, CHST9, CIB1, CIBAR2, CIMAP1B, CIMAP3, CIMIP1, CKB, CLDN1, CLDN10, CLDN11, CLDN12, CLDN3, CLDN4, CLDN5, CLDN7, CLEC10A, CLEC7A, CLINT1, CLSTN1, CLU, CLXN, CMPK1, CNN3, COL15A1, COL1A1, COL1A2, COL3A1, COL6A1, COL6A2, COL6A3, COL8A1, COLEC12, COTL1, COX6A1, CP, CPA3, CPE, CPVL, CPXM1, CPXM2, CR2, CRABP1, CRABP2, CRELD2, CRIP2, CSPP1, CSRP2, CST1, CST2, CST3, CST4, CSTB, CTSB, CTSC, CTSD, CTSG, CTSH, CTSK, CTSS, CXCL14, CXCL17, CXCL2, CXCL8, CXCR4, CYB5A, CYBA, CYBB, CYP2A13, CYP2E1, CYP2F1, CYP4B1, CYSTM1, CYYR1, DCN, DERL3, DHCR24, DHRS9, DKK3, DMBT1, DNAAF1, DNAH11, DNAH12, DNAH3, DNAH5, DNAH7, DNAH9, DNAI4, DNAI7, DNAJA4, DNAJB1, DNAJB9, DNAL1, DNALI1, DNPH1, DPCD, DPY30, DRC1, DRC10, DRC2, DRC3, DRC8, DRC9, DSP, DST, DTHD1, DUSP1, DUSP12, DUSP2, DUSP6, DYDC2, DYNLL1, DYNLRB2, DYNLT1, DYNLT2B, DYNLT4, DZIP3, ECSCR, ECT2L, EDIL3, EEF1A1, EFCAB10, EFEMP1, EFHC1, EFNA1, EGFL7, EGFR, EGLN3, EGR1, EHF, EID1, ELAPOR1, ELF3, ELK3, EMCN, EMP1, ENAM, ENG, ENKUR, ENPP2, EPAS1, EPCAM, EPHX1, ERC2, ERICH3, ERLEC1, ERRFI1, ESAM, ETS1, ETS2, EZR, F13A1, F3, FAM174A, FAM216B, FAM229B, FAM3D, FAM81B, FANK1, FAS, FBLN1, FBN1, FCER1G, FCGRT, FCRL5, FDCSP, FGF7, FGFR1, FGL2, FHAD1, FKBP11, FKBP14, FKBP1A, FKBP2, FMO2, FMO3, FN1, FOS, FOSB, FOXJ1, FRZB, FSTL1, FXYD3, GABRP, GAPDH, GATA2, GCSAML, GDF15, GIMAP7, GJA1, GLIPR1, GLUL, GNG11, GON7, GPR155, GPR183, GPR65, GPX1, GPX3, GPX4, GRB2, GSN, GSTA1, GSTA2, GSTP1, GUCY1A1, GZMA, H2AJ, HDC, HERPUD1, HES1, HLA-A, HLA-B, HLA-C, HLA-DMA, HLA-DMB, HLA-DPA1, HLA-DPB1, HLA-DQA1, HLA-DQB1, HLA-DRA, HLA-DRB1, HLA-DRB5, HLA-E, HMGN3, HOATZ, HP, HPGD, HPGDS, HS3ST1, HSBP1, HSP90AA1, HSP90AB1, HSP90B1, HSPA5, HSPB1, HSPH1, ID1, ID3, IER3, IFI27, IFI30, IFITM1, IFITM2, IFITM3, IFT172, IFT22, IFT25, IFT43, IFT54, IFT57, IFT81, IFTAP, IGF2, IGFBP2, IGFBP3, IGFBP4, IGFBP6, IGFBP7, IGLL1, IGLL5, IGSF6, IK, IL1B, IL32, IL33, IL33R, IL5RA, IL6ST, IL7R, INMT, ISG20, ISLR, ITGA2, ITGB1, ITGB2, ITGBL1, ITM2C, JAM2, JAML, JUN, JUNB, KCNE4, KCTD12, KIF21A, KIF9, KIT, KLF10, KLF4, KLF5, KLRB1, KRT15, KRT17, KRT18, KRT19, KRT5, KRT6A, KRT7, KRT71, KRT72, KRT8, KRT81, KRT82, LAMA4, LAMB1, LAMB3, LAMP5, LAMTOR5, LAPTM4A, LAPTM5, LCN2, LCP1, LDHB, LDLRAD1, LGALS1, LGALS3, LGALS7, LIFR, LIMA1, LMAN1, LMO4, LPO, LRP1, LRP11, LRRC23, LRRC26, LRRC46, LRRIQ1, LST1, LTF, LUM, LY6E, LY96, LYPD2, LZTFL1, MAFF, MANF, MAP3K19, MDFIC, MDK, MFAP4, MGLL, MGP, MGST1, MLF1, MMP10, MMP2, MNDA, MNS1, MORF4L2, MORN2, MORN5, MPZL2, MRLN, MRPS31, MS4A2, MS4A6A, MS4A7, MS4A8, MSLN, MSMB, MT-CYB, MT-ND2, MT-ND3, MT1E, MT1X, MTDH, MUC1, MUC16, MUC5B, MXRA8, MYC, MYDGF, MYL12A, MYL9, MZB1, NAMPT, NBL1, NDRG2, NDUFB1, NEK10, NFE2L2, NFIB, NFKBIA, NFKBIZ, NHERF1, NME5, NNMT, NOSTRIN, NPC2, NPDC1, NPHP1, NQO1, NR4A2, NTRK2, NTS, NUCB2, NUCKS1, NUCLEOLIN, NUDC, NWD1, OAT, OAZ1, ODAD2, ODAM, ODF2L, OMG, OSCP1, OXR1, P4HB, PALMD, PAX9, PCM1, PCOLCE, PDGFRA, PDGFRB, PDIA4, PDIA6, PDLIM1, PEBP1, PERP, PFN1, PGRMC1, PHLDA1, PI3, PIERCE1, PIH1D2, PIK3R1, PIM2, PIP, PKM, PLA2R1, PLAC8, PLAUR, PLEK, PLPP3, PLPP5, PLVAP, PMAIP1, POLR2I, POR, PPDPF, PPIB, PPIL6, PPP1R1B, PPP1R42, PRDM1, PRDM11, PRDM12, PRDX1, PRDX4, PRDX5, PRNP, PROM1, PRRX1, PRSS23, PSCA, PSENEN, PTGES3, PTGS2, PTHLH, PTPRC, PTPRCAP, PTPRE, RAB11FIP1, RABAC1, RAC2, RACK1, RAD21, RAMP2, RAMP3, RARRES1, RARRES2, RASSF6, RDH10, RDX, RGS1, RGS11, RGS12, RGS13, RGS14, RGS2, RGS21, RGS5, RHEX, RHOB, RIMS1, RNASE1, RNASE11, RND3, ROPN1L, RPL10, RPL14, RPL15, RPL23A, RPL24, RPL26, RPL31, RPL32, RPL34, RPL37, RPL39, RPL4, RPL41, RPL5, RPL8, RPL9, RPLP0, RPN2, RPS13, RPS19, RPS23, RPS27, RPS27A, RPS29, RPS3, RPS4X, RRAD, RRBP1, RSPH1, RSPH4A, RSPH9, RTN3, RUVBL1, RUVBL2, S100A1, S100A10, S100A11, S100A13, S100A14, S100A2, S100A4, S100A6, S100P, SAMHD1, SAMSN1, SAT1, SAXO2, SCGB1A1, SCGB2A1, SCGB3A1, SCNN1A, SDC4, SDF2L1, SEC11C, SEC61B, SEL1L, SEL1L2, SEL1L3, SELE, SELENBP1, SELENOK, SELENOM, SELENOP, SELENOS, SELENOW, SERPINB10, SERPINB2, SERPINB3, SERPINB4, SERPINF1, SERPING1, SERTAD1, SFN, SFRP1, SFRP2, SGK1, SH3BGRL3, SHANK3, SLAMF7, SLC12A2, SLC18A2, SLC27A2, SLC31A1, SLC31A2, SLC38A2, SLC39A6, SLC44A1, SLC44A4, SLC5A8, SLC6A14, SLC6A6, SLPI, SMIM22, SNCA, SNTN, SOCS3, SOD1, SOD2, SORD, SPA17, SPACA9, SPAG1, SPAG16, SPAG17, SPAG6, SPARC, SPARCL1, SPATA18, SPCS1, SPCS2, SPCS3, SPEF2, SPINK5, SPINT2, SPMIP6, SPON1, SPRY1, SPTBN1, SRI, SSR3, ST6GALNAC1, STEAP4, STK33, STOM, STOML3, SUB1, SULF1, SYAP1, SYNE1, TACSTD2, TAGLN, TAGLN2, TAX1BP1, TBX3, TCIM, TCN1, TCTN1, TEKT1, TENT5C, TFF3, TGFBR2, TGM2, THBS1, THY1, TIMP1, TIMP2, TIMP3, TIPE1, TM4SF1, TMBIM6, TMC5, TMED3, TMEM123, TMEM14B, TMEM176A, TMEM176B, TMEM190, TMEM213, TMEM231, TMPRSS4, TMT1A, TNC, TNFAIP3, TNFRSF17, TNFSF10, TOB1, TP63, TPM1, TPM2, TPM3, TPM4, TPPP3, TPSAB1, TPSD1, TRAM1, TSC22D3, TSPAN1, TSPAN11, TSPAN12, TSPAN19, TSPAN3, TSPAN31, TSPAN6, TSPAN7, TSPAN8, TSTD1, TTC29, TTI2, TUBA1A, TUBB4B, TUSC3, TWIST1, TXN, TXNDC17, TXNIP, TYROBP, UBA52, UBB, UBE2J1, UBL5, UBXN10, UFC1, UGT2A2, VAMP8, VCAN, VMO1, VWA5A, VWF, WDR54, WFDC2, WNT5A, YWHAE, ZBBX, ZFP36L1, ZFP36L2, ZG16B, ZMYND10, ZNF331

Column: NIHMS979718-supplement-Sup_Table_3.xlsx-Fig1a_Markers_Cell_Cluster-gene
Caption: a reproducible distribution of cell types across patients (Fig. 1b,c; Extended Data Figs. 1c–e&2a–e; **Supplementary Table 3**)
Genes (873): A2M, ABCA13, ACKR1, ACSL4, ACTB, ACTG1, ACTR2, ADAM28, ADAMTS1, ADGRL4, ADH7, ADIRF, AEBP1, AGR2, AGR3, AHNAK, AHR, AIF1, AK7, AKAP14, AKAP9, ALAS1, ALCAM, ALDH1A1, ALDH3A1, ALDH3A2, ALDH3B1, ALOX15, ALOX5AP, ANKRD66, ANKUB1, ANXA1, ANXA2, APLP2, APOD, APOLD1, APP, AQP3, AQP5, AREG, ARHGAP18, ARHGDIB, ARL3, ARMC3, ARPC1B, ARPC2, ARPC3, ARPC5, ASAH1, ASS1, ATF3, ATP1B1, ATP5F1E, ATP5IF1, AZGP1, B9D1, BBOF1, BCAM, BCL2A1, BEX3, BGN, BPIFA1, BPIFB1, BTF3, BTG2, C12orf75, C19orf33, C1R, C1S, C21orf58, C5AR1, C6orf118, C6orf58, C7orf57, CA2, CABCOCO1, CALCRL, CALD1, CALM1, CALM2, CAPG, CAPN13, CAPS, CAPSL, CAST, CATSPERD, CAV1, CAVIN1, CBR1, CC2D2A, CCDC146, CCDC17, CCDC170, CCDC39, CCDC78, CCL2, CCL28, CCL3, CCL4, CCL5, CCN1, CCN2, CCND2, CD14, CD164, CD2, CD34, CD3D, CD44, CD52, CD55, CD59, CD63, CD68, CD69, CD74, CD79A, CD82, CD83, CD9, CD93, CD99, CDH11, CDH26, CDHR3, CDHR4, CDS1, CEBPD, CES1, CETN2, CFAP126, CFAP144, CFAP157, CFAP210, CFAP221, CFAP251, CFAP263, CFAP276, CFAP298, CFAP300, CFAP36, CFAP43, CFAP44, CFAP45, CFAP53, CFAP70, CFAP73, CFAP90, CFAP95, CFH, CFI, CFL1, CHST9, CIB1, CIBAR2, CIMAP1B, CIMAP3, CIMIP1, CKB, CLDN1, CLDN10, CLDN11, CLDN3, CLDN4, CLDN5, CLDN7, CLEC10A, CLEC7A, CLINT1, CLSTN1, CLU, CLXN, CMPK1, CNN3, COL15A1, COL1A1, COL1A2, COL3A1, COL6A1, COL6A2, COL6A3, COL8A1, COLEC12, COTL1, COX6A1, CP, CPA3, CPE, CPVL, CPXM1, CPXM2, CRABP1, CRABP2, CRELD2, CRIP2, CSPP1, CSRP2, CST1, CST2, CST3, CST4, CSTB, CTSB, CTSC, CTSD, CTSG, CTSH, CTSK, CTSS, CXCL14, CXCL17, CXCL2, CXCL8, CXCR4, CYB5A, CYBA, CYBB, CYP2A13, CYP2F1, CYP4B1, CYSTM1, CYYR1, DCN, DERL3, DHCR24, DHRS9, DKK3, DMBT1, DNAAF1, DNAH11, DNAH12, DNAH3, DNAH5, DNAH7, DNAH9, DNAI4, DNAI7, DNAJA4, DNAJB1, DNAJB9, DNAL1, DNALI1, DNPH1, DPCD, DPY30, DRC1, DRC10, DRC2, DRC3, DRC8, DRC9, DSP, DST, DSTN, DTHD1, DUSP1, DUSP2, DUSP6, DYDC2, DYNLL1, DYNLRB2, DYNLT1, DYNLT2B, DYNLT4, DZIP3, ECSCR, ECT2L, EDIL3, EEF1A1, EFCAB10, EFEMP1, EFHC1, EFNA1, EGFL7, EGFR, EGLN3, EGR1, EHF, EID1, EIF1, ELAPOR1, ELF3, ELK3, EMCN, EMP1, ENAM, ENG, ENKUR, ENPP2, EPAS1, EPCAM, EPHX1, ERICH3, ERLEC1, ERRFI1, ESAM, ETS1, ETS2, EZR, F13A1, F3, FAM174A, FAM216B, FAM229B, FAM3D, FAM81B, FANK1, FBLN1, FBN1, FCER1G, FCGRT, FCRL5, FDCSP, FGF7, FGFR1, FGL2, FHAD1, FKBP11, FKBP1A, FKBP2, FMO2, FMO3, FN1, FOS, FOSB, FOXJ1, FRZB, FSTL1, FTH1, FTL, FXYD3, GABRP, GAPDH, GATA2, GCSAML, GDF15, GIMAP7, GJA1, GLIPR1, GLUL, GNG11, GON7, GPR155, GPR183, GPR65, GPX1, GPX3, GPX4, GRB2, GSN, GSTA1, GSTA2, GSTP1, GUCY1A1, GZMA, H2AJ, HDC, HERPUD1, HES1, HLA-A, HLA-B, HLA-C, HLA-DMA, HLA-DMB, HLA-DPA1, HLA-DPB1, HLA-DQA1, HLA-DQB1, HLA-DRA, HLA-DRB1, HLA-DRB5, HLA-E, HMGN3, HOATZ, HP, HPGD, HPGDS, HS3ST1, HSBP1, HSP90AA1, HSP90AB1, HSP90B1, HSPA5, HSPB1, HSPH1, ID1, ID3, IER3, IFI27, IFI30, IFITM1, IFITM2, IFITM3, IFT172, IFT22, IFT25, IFT43, IFT54, IFT57, IFT81, IFTAP, IGF2, IGFBP2, IGFBP3, IGFBP4, IGFBP6, IGFBP7, IGLL1, IGLL5, IGSF6, IK, IL1B, IL32, IL33, IL33R, IL5RA, IL6ST, IL7R, INMT, ISG20, ISLR, ITGA2, ITGB1, ITGB2, ITGBL1, ITM2B, ITM2C, JAM2, JAML, JCHAIN, JUN, JUNB, KCNE4, KCTD12, KIF21A, KIF9, KIT, KLF10, KLF4, KLF5, KLF6, KLRB1, KRT15, KRT17, KRT18, KRT19, KRT5, KRT6A, KRT7, KRT8, LAMA4, LAMB1, LAMB3, LAMP5, LAMTOR5, LAPTM4A, LAPTM5, LCN2, LCP1, LDHB, LDLRAD1, LGALS1, LGALS3, LGALS7, LIFR, LIMA1, LMAN1, LMO4, LPO, LRP1, LRP11, LRRC23, LRRC26, LRRC46, LRRIQ1, LST1, LTF, LUM, LY6E, LY96, LYPD2, LYZ, LZTFL1, MAFF, MANF, MAP3K19, MDFIC, MDK, MFAP4, MGLL, MGP, MGST1, MLF1, MMP10, MMP2, MNDA, MNS1, MORF4L2, MORN2, MORN5, MPZL2, MRLN, MRPS31, MS4A2, MS4A6A, MS4A7, MS4A8, MSLN, MSMB, MT-CO3, MT-CYB, MT-ND2, MT-ND3, MT1E, MT1X, MTDH, MUC1, MUC16, MUC5B, MXRA8, MYC, MYDGF, MYL12A, MYL12B, MYL6, MYL9, MZB1, NAMPT, NBL1, NCOA7, NDRG2, NDUFB1, NEK10, NFE2L2, NFIB, NFKBIA, NFKBIZ, NHERF1, NME5, NNMT, NOSTRIN, NPC2, NPDC1, NPHP1, NQO1, NR4A1, NR4A2, NTRK2, NTS, NUCB2, NUCKS1, NUCLEOLIN, NUDC, NWD1, OAT, OAZ1, ODAD2, ODAM, ODF2L, OMG, OSCP1, OXR1, P4HB, PABPC1, PALMD, PAX9, PCM1, PCOLCE, PDGFRA, PDGFRB, PDIA4, PDIA6, PDLIM1, PEBP1, PERP, PFN1, PGRMC1, PHLDA1, PI3, PIERCE1, PIGR, PIH1D2, PIK3R1, PIM2, PIP, PKM, PLA2R1, PLAC8, PLAUR, PLEK, PLPP3, PLPP5, PLVAP, PMAIP1, POLR2I, POR, POSTN, PPDPF, PPIB, PPIL6, PPP1R15A, PPP1R1B, PPP1R42, PRDM1, PRDX1, PRDX4, PRDX5, PRNP, PROM1, PRRX1, PRSS23, PSAP, PSCA, PSENEN, PTGES3, PTGS2, PTHLH, PTMA, PTPRC, PTPRCAP, PTPRE, RAB11FIP1, RABAC1, RAC2, RACK1, RAD21, RAMP2, RAMP3, RARRES1, RARRES2, RASSF6, RDH10, RDX, RGS1, RGS13, RGS2, RGS5, RHEX, RHOB, RIMS1, RNASE1, RND3, ROPN1L, RPL10, RPL10A, RPL12, RPL13A, RPL14, RPL15, RPL23A, RPL24, RPL26, RPL3, RPL30, RPL31, RPL32, RPL37, RPL39, RPL4, RPL41, RPL5, RPL8, RPL9, RPLP0, RPN2, RPS13, RPS15A, RPS19, RPS20, RPS21, RPS23, RPS24, RPS25, RPS27, RPS27A, RPS29, RPS3, RPS4X, RPS9, RRAD, RRBP1, RSPH1, RSPH4A, RSPH9, RTN3, RUVBL1, RUVBL2, S100A1, S100A10, S100A11, S100A13, S100A14, S100A2, S100A4, S100A6, S100P, SAMHD1, SAMSN1, SAT1, SAXO2, SCGB1A1, SCGB2A1, SCGB3A1, SCNN1A, SDC4, SDF2L1, SEC11C, SEC61B, SEL1L, SEL1L3, SELE, SELENBP1, SELENOK, SELENOM, SELENOP, SELENOS, SELENOW, SERPINB10, SERPINB2, SERPINB3, SERPINB4, SERPINF1, SERPING1, SERTAD1, SFN, SFRP1, SFRP2, SGK1, SH3BGRL3, SLAMF7, SLC12A2, SLC18A2, SLC27A2, SLC31A1, SLC31A2, SLC38A2, SLC39A6, SLC44A4, SLC5A8, SLC6A14, SLC6A6, SLPI, SMIM22, SNCA, SNTN, SOCS3, SOD1, SOD2, SORD, SPA17, SPACA9, SPAG1, SPAG16, SPAG17, SPAG6, SPARC, SPARCL1, SPATA18, SPCS1, SPCS2, SPCS3, SPEF2, SPINK5, SPINT2, SPMIP6, SPON1, SPRY1, SPTBN1, SRGN, SRI, SSR3, SSR4, ST6GALNAC1, STATH, STEAP4, STK33, STOM, STOML3, SUB1, SULF1, SYAP1, SYNE1, TACSTD2, TAGLN, TAGLN2, TAX1BP1, TBX3, TCIM, TCN1, TCTN1, TEKT1, TENT5C, TFF3, TGFBR2, TGM2, THBS1, THY1, TIMP1, TIMP2, TIMP3, TIPE1, TM4SF1, TMBIM6, TMC5, TMED3, TMEM123, TMEM14B, TMEM176A, TMEM176B, TMEM190, TMEM213, TMEM231, TMEM59, TMPRSS4, TMSB10, TMSB4X, TMT1A, TNC, TNFAIP3, TNFRSF17, TNFSF10, TOB1, TP63, TPM1, TPM2, TPM3, TPM4, TPPP3, TPSAB1, TPSD1, TRAM1, TSC22D1, TSC22D3, TSPAN1, TSPAN19, TSPAN3, TSPAN6, TSPAN7, TSPAN8, TSTD1, TTC29, TUBA1A, TUBB4B, TUSC3, TWIST1, TXN, TXNDC17, TXNIP, TYROBP, UBA52, UBB, UBE2J1, UBL5, UBXN10, UFC1, UGT2A2, VAMP8, VCAN, VIM, VMO1, VWA5A, VWF, WDR54, WFDC2, WNT5A, XBP1, YWHAE, ZBBX, ZFP36L1, ZFP36L2, ZG16B, ZMYND10, ZNF331

Column: NIHMS979718-supplement-Sup_Table_3.xlsx-Fig1b_Markers_Cell_Type-Unnamed_0
Caption: a reproducible distribution of cell types across patients (Fig. 1b,c; Extended Data Figs. 1c–e&2a–e; **Supplementary Table 3**)
Genes (649): A2M, ABCA13, ACKR1, ACSL4, ACTB, ACTG1, ACTR2, ADAM28, ADAMTS1, ADGRL4, ADIRF, AEBP1, AGR2, AGR3, AHR, AIF1, AK7, AKAP14, AKAP9, ALAS1, ALCAM, ALDH1A1, ALDH3A1, ALDH3A2, ALDH3B1, ALOX15, ALOX5AP, ANKRD66, ANKUB1, ANXA1, ANXA11, ANXA2, APOD, APOLD1, APP, AQP3, AQP5, AREG, ARHGAP18, ARHGDIB, ARL3, ARMC3, ARPC1B, ARPC2, ARPC3, ARPC5, ATF3, ATP1B1, ATP5F1E, ATP5IF1, AZGP1, B9D1, BBOF1, BCL2A1, BGN, BPIFA1, BPIFB1, BTF3, BTG2, C12orf75, C1R, C1S, C21orf58, C5AR1, C6orf118, C6orf58, C7orf57, CA2, CABCOCO1, CALCRL, CALD1, CALM1, CALM2, CAPG, CAPS, CAPSL, CAST, CATSPERD, CAV1, CAVIN1, CC2D2A, CCDC146, CCDC17, CCDC170, CCDC39, CCDC78, CCL2, CCL28, CCL3, CCL4, CCL5, CCN1, CCN2, CCND2, CD14, CD164, CD2, CD34, CD3D, CD52, CD55, CD59, CD68, CD69, CD79A, CD83, CD9, CD93, CDH11, CDHR3, CDHR4, CDS1, CES1, CETN2, CFAP126, CFAP144, CFAP157, CFAP210, CFAP221, CFAP251, CFAP263, CFAP276, CFAP298, CFAP300, CFAP36, CFAP43, CFAP44, CFAP45, CFAP53, CFAP70, CFAP73, CFAP90, CFAP95, CFL1, CHST9, CIB1, CIBAR2, CIMAP1B, CIMAP3, CIMIP1, CKB, CLDN1, CLDN10, CLDN11, CLDN3, CLDN4, CLDN5, CLDN7, CLEC10A, CLEC7A, CLU, CLXN, CMPK1, COL15A1, COL1A1, COL1A2, COL3A1, COL6A1, COL6A2, COL8A1, COTL1, COX6A1, CP, CPA3, CPE, CPVL, CRABP2, CRIP2, CSPP1, CST1, CST3, CSTB, CTSB, CTSC, CTSD, CTSG, CTSH, CTSS, CXCL14, CXCL17, CXCL2, CXCL8, CXCR4, CYB5A, CYBA, CYBB, CYP4B1, CYSTM1, CYYR1, DCN, DERL3, DHRS9, DMBT1, DNAAF1, DNAH11, DNAH12, DNAH3, DNAH5, DNAH7, DNAH9, DNAI4, DNAI7, DNAJA4, DNAL1, DNALI1, DNPH1, DPCD, DPY30, DRC1, DRC10, DRC2, DRC3, DRC8, DRC9, DST, DSTN, DTHD1, DUSP1, DUSP2, DUSP6, DYDC2, DYNLL1, DYNLRB2, DYNLT1, DYNLT2B, DYNLT4, DZIP3, ECSCR, ECT2L, EEF1A1, EFCAB10, EFHC1, EGFL7, EGR1, EHF, EID1, ELAPOR1, ELF3, ELK3, EMCN, EMP1, ENAM, ENG, ENKUR, EPAS1, EPCAM, ERICH3, ERLEC1, ESAM, ETS1, ETS2, EZR, F13A1, F3, FAM174A, FAM216B, FAM229B, FAM3D, FAM81B, FANK1, FBLN1, FCER1G, FCGRT, FCRL5, FDCSP, FGF7, FGL2, FHAD1, FKBP11, FKBP1A, FKBP2, FOS, FOXJ1, FSTL1, FXYD3, GABRP, GATA2, GCSAML, GDF15, GIMAP7, GLIPR1, GNG11, GON7, GPR183, GPR65, GPX1, GRB2, GSTA1, GSTA2, GSTP1, GZMA, H2AJ, HDC, HERPUD1, HES1, HLA-A, HLA-B, HLA-C, HLA-DMA, HLA-DMB, HLA-DPA1, HLA-DPB1, HLA-DQA1, HLA-DQB1, HLA-DRA, HLA-DRB1, HLA-DRB5, HLA-E, HMGN3, HOATZ, HP, HPGD, HPGDS, HSBP1, HSP90AA1, HSP90B1, HSPB1, HSPH1, ID1, ID3, IFI27, IFI30, IFITM2, IFITM3, IFT172, IFT22, IFT25, IFT43, IFT54, IFT57, IFT81, IFTAP, IGF2, IGFBP2, IGFBP4, IGFBP6, IGFBP7, IGLL1, IGSF6, IK, IL1B, IL32, IL33, IL33R, IL6ST, IL7R, ISG20, ITGB1, ITGB2, ITGBL1, ITM2C, JAM2, JAML, JUNB, KCNE4, KCTD12, KIF21A, KIF9, KIT, KLF5, KLRB1, KRT15, KRT17, KRT18, KRT19, KRT5, KRT7, KRT8, LAMB3, LAMP5, LAPTM4A, LAPTM5, LCP1, LDLRAD1, LGALS1, LGALS3, LIFR, LIMA1, LRP1, LRP11, LRRC23, LRRC26, LRRC46, LRRIQ1, LST1, LTF, LUM, LYZ, LZTFL1, MAP3K19, MFAP4, MGP, MGST1, MLF1, MMP10, MNDA, MNS1, MORF4L2, MORN2, MORN5, MRLN, MRPS31, MS4A2, MS4A6A, MS4A7, MS4A8, MSMB, MT-ND3, MT1X, MUC16, MXRA8, MYDGF, MYL12A, MYL9, MZB1, NAMPT, NBL1, NCOA7, NDRG2, NDUFB1, NEK10, NFKBIA, NFKBIZ, NME5, NNMT, NOSTRIN, NPC2, NPDC1, NPHP1, NQO1, NR4A2, NTS, NUCB2, NUDC, NWD1, OAZ1, ODAD2, ODAM, ODF2L, OMG, OSCP1, P4HB, PALMD, PCM1, PCOLCE, PDGFRA, PERP, PFN1, PHLDA1, PIERCE1, PIH1D2, PIM2, PIP, PLAC8, PLAUR, PLEK, PLPP3, PLVAP, POLR2I, POSTN, PPIL6, PPP1R1B, PPP1R42, PRDM1, PRDX1, PRDX4, PRDX5, PROM1, PRR4, PRRX1, PRSS23, PSCA, PSENEN, PTGES3, PTGS2, PTPRC, PTPRCAP, PTPRE, RAB11FIP1, RAC2, RAMP2, RAMP3, RARRES1, RARRES2, RDX, RGS1, RGS11, RGS12, RGS13, RGS14, RGS2, RGS21, RGS5, RHEX, RNASE1, ROPN1L, RPL10A, RPL14, RPL19, RPL23A, RPL24, RPL39, RPL5, RPL9, RPS13, RPS27, RPS29, RPS9, RRAD, RRBP1, RSPH1, RSPH4A, RSPH9, RUVBL1, RUVBL2, S100A11, S100A2, S100A4, S100A6, S100A9, S100P, SAMHD1, SAMSN1, SAT1, SAXO2, SCGB2A1, SCGB3A1, SEC11C, SEL1L, SELE, SELENOK, SELENOM, SELENOP, SELENOW, SERPINB3, SERPINB4, SERPINF1, SERPING1, SFN, SFRP1, SFRP2, SGK1, SH3BGRL3, SLAMF7, SLC12A2, SLC18A2, SLC27A2, SLC44A4, SLPI, SMIM22, SNTN, SOCS3, SOD1, SOD2, SPA17, SPACA9, SPAG1, SPAG16, SPAG17, SPAG6, SPARC, SPARCL1, SPATA18, SPCS1, SPCS2, SPCS3, SPEF2, SPINT2, SPMIP6, SPRY1, SPTBN1, SRI, SSR3, STATH, STK33, STOM, STOML3, SUB1, SYAP1, SYNE1, TACSTD2, TAGLN, TAGLN2, TAX1BP1, TCN1, TCTN1, TEKT1, TENT5C, TGFBR2, TGM2, THBS1, THY1, TIMP3, TIPE1, TM4SF1, TMBIM6, TMC5, TMED3, TMEM14B, TMEM190, TMEM231, TMEM59, TMT1A, TNC, TNFAIP3, TNFSF10, TP63, TPM1, TPM2, TPM3, TPPP3, TPSAB1, TPSD1, TRAM1, TSC22D1, TSC22D3, TSPAN1, TSPAN11, TSPAN19, TSPAN3, TSPAN6, TSPAN7, TSTD1, TTC29, TUBA1A, TUBB4B, TUSC3, TXN, TXNIP, TYROBP, UBA52, UBB, UBE2J1, UBL5, UBXN10, UFC1, UGT2A2, VCAN, VMO1, VWA5A, VWF, WDR54, WFDC2, XBP1, YWHAE, ZBBX, ZG16B, ZMYND10, ZNF331

Column: NIHMS979718-supplement-Sup_Table_3.xlsx-Fig1b_Markers_Cell_Type-gene
Caption: a reproducible distribution of cell types across patients (Fig. 1b,c; Extended Data Figs. 1c–e&2a–e; **Supplementary Table 3**)
Genes (675): A2M, ABCA13, ACKR1, ACSL4, ACTB, ACTG1, ACTR2, ADAM28, ADAMTS1, ADGRL4, ADIRF, AEBP1, AGR2, AGR3, AHR, AIF1, AK7, AKAP14, AKAP9, ALAS1, ALCAM, ALDH1A1, ALDH3A1, ALDH3A2, ALDH3B1, ALOX15, ALOX5AP, ANKRD66, ANKUB1, ANXA1, ANXA2, APOD, APOLD1, APP, AQP3, AQP5, AREG, ARHGAP18, ARHGDIB, ARL3, ARMC3, ARPC1B, ARPC2, ARPC3, ARPC5, ATF3, ATP1B1, ATP5F1E, ATP5IF1, AZGP1, B9D1, BBOF1, BCL2A1, BGN, BPIFA1, BPIFB1, BTF3, BTG2, C12orf75, C1R, C1S, C21orf58, C5AR1, C6orf118, C6orf58, C7orf57, CA2, CABCOCO1, CALCRL, CALD1, CALM1, CALM2, CAPG, CAPS, CAPSL, CAST, CATSPERD, CAV1, CAVIN1, CC2D2A, CCDC146, CCDC17, CCDC170, CCDC39, CCDC78, CCL2, CCL28, CCL3, CCL4, CCL5, CCN1, CCN2, CCND2, CD14, CD164, CD2, CD34, CD3D, CD52, CD55, CD59, CD63, CD68, CD69, CD74, CD79A, CD83, CD9, CD93, CDH11, CDHR3, CDHR4, CDS1, CES1, CETN2, CFAP126, CFAP144, CFAP157, CFAP210, CFAP221, CFAP251, CFAP263, CFAP276, CFAP298, CFAP300, CFAP36, CFAP43, CFAP44, CFAP45, CFAP53, CFAP70, CFAP73, CFAP90, CFAP95, CFL1, CHST9, CIB1, CIBAR2, CIMAP1B, CIMAP3, CIMIP1, CKB, CLDN1, CLDN10, CLDN11, CLDN3, CLDN4, CLDN5, CLDN7, CLEC10A, CLEC7A, CLU, CLXN, CMPK1, COL15A1, COL1A1, COL1A2, COL3A1, COL6A1, COL6A2, COL8A1, COTL1, COX6A1, CP, CPA3, CPE, CPVL, CRABP2, CRIP2, CSPP1, CST1, CST3, CSTB, CTSB, CTSC, CTSD, CTSG, CTSH, CTSS, CXCL14, CXCL17, CXCL2, CXCL8, CXCR4, CYB5A, CYBA, CYBB, CYP4B1, CYSTM1, CYYR1, DCN, DERL3, DHRS9, DMBT1, DNAAF1, DNAH11, DNAH12, DNAH3, DNAH5, DNAH7, DNAH9, DNAI4, DNAI7, DNAJA4, DNAL1, DNALI1, DNPH1, DPCD, DPY30, DRC1, DRC10, DRC2, DRC3, DRC8, DRC9, DST, DSTN, DTHD1, DUSP1, DUSP2, DUSP6, DYDC2, DYNLL1, DYNLRB2, DYNLT1, DYNLT2B, DYNLT4, DZIP3, ECSCR, ECT2L, EEF1A1, EFCAB10, EFHC1, EGFL7, EGR1, EHF, EID1, ELAPOR1, ELF3, ELK3, EMCN, EMP1, ENAM, ENG, ENKUR, EPAS1, EPCAM, ERICH3, ERLEC1, ESAM, ETS1, ETS2, EZR, F13A1, F3, FAM174A, FAM216B, FAM229B, FAM3D, FAM81B, FANK1, FBLN1, FCER1G, FCGRT, FCRL5, FDCSP, FGF7, FGL2, FHAD1, FKBP11, FKBP1A, FKBP2, FOS, FOSB, FOXJ1, FSTL1, FTH1, FTL, FXYD3, GABRP, GATA2, GCSAML, GDF15, GIMAP7, GLIPR1, GLUL, GNG11, GON7, GPR183, GPR65, GPX1, GRB2, GSTA1, GSTA2, GSTP1, GZMA, H2AJ, HDC, HERPUD1, HES1, HLA-A, HLA-B, HLA-C, HLA-DMA, HLA-DMB, HLA-DPA1, HLA-DPB1, HLA-DQA1, HLA-DQB1, HLA-DRA, HLA-DRB1, HLA-DRB5, HLA-E, HMGN3, HOATZ, HP, HPGD, HPGDS, HSBP1, HSP90AA1, HSP90B1, HSPB1, HSPH1, ID1, ID3, IFI27, IFI30, IFITM2, IFITM3, IFT172, IFT22, IFT25, IFT43, IFT54, IFT57, IFT81, IFTAP, IGF2, IGFBP2, IGFBP4, IGFBP6, IGFBP7, IGLL1, IGSF6, IK, IL1B, IL32, IL33, IL33R, IL6ST, IL7R, ISG20, ITGB1, ITGB2, ITGBL1, ITM2C, JAM2, JAML, JCHAIN, JUNB, KCNE4, KCTD12, KIF21A, KIF9, KIT, KLF5, KLF6, KLRB1, KRT15, KRT17, KRT18, KRT19, KRT5, KRT7, KRT8, LAMB3, LAMP5, LAPTM4A, LAPTM5, LCP1, LDLRAD1, LGALS1, LGALS3, LIFR, LIMA1, LRP11, LRRC23, LRRC26, LRRC46, LRRIQ1, LST1, LTF, LUM, LYZ, LZTFL1, MAP3K19, MFAP4, MGP, MGST1, MLF1, MMP10, MNDA, MNS1, MORF4L2, MORN2, MORN5, MRLN, MRPS31, MS4A2, MS4A6A, MS4A7, MS4A8, MSMB, MT-ND3, MT1X, MUC16, MXRA8, MYDGF, MYL12A, MYL9, MZB1, NAMPT, NBL1, NCOA7, NDRG2, NDUFB1, NEK10, NFKBIA, NFKBIZ, NME5, NNMT, NOSTRIN, NPC2, NPDC1, NPHP1, NQO1, NR4A1, NR4A2, NTS, NUCB2, NUDC, NWD1, OAZ1, ODAD2, ODAM, ODF2L, OMG, OSCP1, P4HB, PABPC1, PALMD, PCM1, PCOLCE, PDGFRA, PERP, PFN1, PHLDA1, PIERCE1, PIGR, PIH1D2, PIM2, PIP, PLAC8, PLAUR, PLEK, PLPP3, PLVAP, POLR2I, POSTN, PPIL6, PPP1R15A, PPP1R1B, PPP1R42, PRDM1, PRDX1, PRDX4, PRDX5, PROM1, PRR4, PRRX1, PRSS23, PSAP, PSCA, PSENEN, PTGES3, PTGS2, PTMA, PTPRC, PTPRCAP, PTPRE, RAB11FIP1, RAC2, RAMP2, RAMP3, RARRES1, RARRES2, RDX, RGS1, RGS13, RGS2, RGS5, RHEX, RNASE1, ROPN1L, RPL10, RPL10A, RPL12, RPL13A, RPL14, RPL19, RPL23A, RPL24, RPL26, RPL3, RPL31, RPL32, RPL37, RPL39, RPL5, RPL9, RPS13, RPS15A, RPS20, RPS23, RPS25, RPS27, RPS27A, RPS29, RPS3, RPS9, RRAD, RRBP1, RSPH1, RSPH4A, RSPH9, RUVBL1, RUVBL2, S100A11, S100A2, S100A4, S100A6, S100A9, S100P, SAMHD1, SAMSN1, SAT1, SAXO2, SCGB2A1, SCGB3A1, SEC11C, SEL1L, SELE, SELENOK, SELENOM, SELENOP, SELENOW, SERPINB3, SERPINB4, SERPINF1, SERPING1, SFN, SFRP1, SFRP2, SGK1, SH3BGRL3, SLAMF7, SLC12A2, SLC18A2, SLC27A2, SLC44A4, SLPI, SMIM22, SNTN, SOCS3, SOD1, SOD2, SPA17, SPACA9, SPAG1, SPAG16, SPAG17, SPAG6, SPARC, SPARCL1, SPATA18, SPCS1, SPCS2, SPCS3, SPEF2, SPINT2, SPMIP6, SPRY1, SPTBN1, SRGN, SRI, SSR3, SSR4, STATH, STK33, STOM, STOML3, SUB1, SYAP1, SYNE1, TACSTD2, TAGLN, TAGLN2, TAX1BP1, TCN1, TCTN1, TEKT1, TENT5C, TGFBR2, TGM2, THBS1, THY1, TIMP3, TIPE1, TM4SF1, TMBIM6, TMC5, TMED3, TMEM14B, TMEM190, TMEM231, TMEM59, TMSB10, TMSB4X, TMT1A, TNC, TNFAIP3, TNFSF10, TP63, TPM1, TPM2, TPM3, TPPP3, TPSAB1, TPSD1, TRAM1, TSC22D1, TSC22D3, TSPAN1, TSPAN19, TSPAN3, TSPAN6, TSPAN7, TSTD1, TTC29, TUBA1A, TUBB4B, TUSC3, TXN, TXNIP, TYROBP, UBA52, UBB, UBE2J1, UBL5, UBXN10, UFC1, UGT2A2, VCAN, VIM, VMO1, VWA5A, VWF, WDR54, WFDC2, XBP1, YWHAE, ZBBX, ZG16B, ZMYND10, ZNF331

Column: NIHMS979718-supplement-Sup_Table_3.xlsx-Fig2b_Markers_Epi_Cell_Type-Unnamed_0
Caption: a reproducible distribution of cell types across patients (Fig. 1b,c; Extended Data Figs. 1c–e&2a–e; **Supplementary Table 3**)
Genes (301): ABCA13, AGR2, AGR3, AK7, AKAP14, AKAP9, ALDH1A1, ALDH3B1, ANKRD66, ANKUB1, ANXA1, ANXA2, ARHGAP18, ARL3, ARMC3, ATP5IF1, B9D1, BBOF1, BTF3, C12orf75, C21orf58, C6orf118, C6orf58, C7orf57, CA2, CABCOCO1, CALM1, CALM2, CAPS, CAPSL, CATSPERD, CC2D2A, CCDC146, CCDC17, CCDC170, CCDC39, CCDC78, CCL28, CCN2, CD164, CD59, CDHR3, CDHR4, CDS1, CES1, CETN2, CFAP126, CFAP144, CFAP157, CFAP210, CFAP221, CFAP251, CFAP263, CFAP276, CFAP298, CFAP300, CFAP36, CFAP43, CFAP44, CFAP45, CFAP53, CFAP70, CFAP73, CFAP90, CFAP95, CHST9, CIB1, CIBAR2, CIMAP1B, CIMAP3, CIMIP1, CKB, CLDN4, CLU, CLXN, CSPP1, CST1, CTSS, CYP4B1, CYSTM1, DHRS9, DMBT1, DNAAF1, DNAH11, DNAH12, DNAH3, DNAH5, DNAH7, DNAH9, DNAI4, DNAI7, DNAJA4, DNAL1, DNALI1, DNPH1, DPCD, DPY30, DRC1, DRC10, DRC2, DRC3, DRC8, DRC9, DST, DSTN, DTHD1, DYDC2, DYNLL1, DYNLRB2, DYNLT1, DYNLT2B, DYNLT4, DZIP3, ECT2L, EFCAB10, EFHC1, EGR1, EIF1, ELF3, ENKUR, EPAS1, ERICH3, ETS2, EZR, FAM174A, FAM216B, FAM229B, FAM3D, FAM81B, FANK1, FDCSP, FHAD1, FOXJ1, GABRP, GON7, GSTA1, GSTA2, GSTP1, H2AJ, HMGN3, HOATZ, HP, HSBP1, HSP90AA1, HSPB1, HSPH1, IFI27, IFITM3, IFT172, IFT22, IFT25, IFT43, IFT54, IFT57, IFT81, IFTAP, IGFBP2, IGFBP7, IK, IL33, JUNB, KIF21A, KIF9, KRT15, KRT17, KRT18, KRT19, KRT5, KRT8, LAMB3, LDLRAD1, LGALS3, LRP11, LRRC23, LRRC26, LRRC46, LRRIQ1, LZTFL1, MAP3K19, MGST1, MLF1, MMP10, MNS1, MORN2, MORN5, MRLN, MRPS31, MS4A8, NDRG2, NEK10, NME5, NPHP1, NQO1, NUDC, NWD1, ODAD2, ODAM, ODF2L, OMG, OSCP1, PCM1, PHLDA1, PIERCE1, PIH1D2, PIP, PKIG, PLAC8, POLR2I, POSTN, PPIL6, PPP1R1B, PPP1R42, PRDX1, PRDX5, PROM1, PRR4, PRSS23, PSCA, PSENEN, PTGES3, RNASE1, ROPN1L, RPL10A, RPL13A, RPL3, RPL4, RPS25, RPS9, RRAD, RSPH1, RSPH4A, RSPH9, RUVBL1, RUVBL2, S100A2, S100A4, S100A6, S100P, SAMHD1, SAT1, SAXO2, SCGB2A1, SCGB3A1, SEC11C, SELENOW, SERPINB3, SERPINB4, SERPINF1, SLC12A2, SLC44A4, SMIM22, SNTN, SPA17, SPACA9, SPAG1, SPAG16, SPAG17, SPAG6, SPATA18, SPEF2, SPMIP6, SRI, SSR4, STK33, STOML3, SYAP1, SYNE1, TAX1BP1, TCTN1, TEKT1, TIPE1, TMBIM6, TMC5, TMED3, TMEM190, TMEM231, TMSB10, TNC, TP63, TPPP3, TSPAN1, TSPAN12, TSPAN19, TSPAN3, TSPAN6, TSTD1, TTC29, TUBA1A, TUBB4B, TUSC3, TXN, UBB, UBL5, UBXN10, UFC1, UGT2A2, VMO1, WDR54, WFDC2, ZBBX, ZMYND10

Column: NIHMS979718-supplement-Sup_Table_3.xlsx-Fig2b_Markers_Epi_Cell_Type-gene
Caption: a reproducible distribution of cell types across patients (Fig. 1b,c; Extended Data Figs. 1c–e&2a–e; **Supplementary Table 3**)
Genes (314): ABCA13, AGR2, AGR3, AK7, AKAP14, AKAP9, ALDH1A1, ALDH3B1, ANKRD66, ANKUB1, ANXA1, ANXA2, ARHGAP18, ARL3, ARMC3, ATP5IF1, AZGP1, B9D1, BBOF1, BPIFA1, BPIFB1, BTF3, C12orf75, C21orf58, C6orf118, C6orf58, C7orf57, CA2, CABCOCO1, CALM1, CALM2, CAPS, CAPSL, CATSPERD, CC2D2A, CCDC146, CCDC17, CCDC170, CCDC39, CCDC78, CCL28, CCN2, CD164, CD59, CDHR3, CDHR4, CDS1, CES1, CETN2, CFAP126, CFAP144, CFAP157, CFAP210, CFAP221, CFAP251, CFAP263, CFAP276, CFAP298, CFAP300, CFAP36, CFAP43, CFAP44, CFAP45, CFAP53, CFAP70, CFAP73, CFAP90, CFAP95, CHST9, CIB1, CIBAR2, CIMAP1B, CIMAP3, CIMIP1, CKB, CLDN4, CLU, CLXN, CSPP1, CST1, CST3, CTSS, CXCL17, CYP4B1, CYSTM1, DHRS9, DMBT1, DNAAF1, DNAH11, DNAH12, DNAH3, DNAH5, DNAH7, DNAH9, DNAI4, DNAI7, DNAJA4, DNAL1, DNALI1, DNPH1, DPCD, DPY30, DRC1, DRC10, DRC2, DRC3, DRC8, DRC9, DST, DSTN, DTHD1, DYDC2, DYNLL1, DYNLRB2, DYNLT1, DYNLT2B, DYNLT4, DZIP3, ECT2L, EFCAB10, EFHC1, EGR1, EIF1, ELF3, ENKUR, EPAS1, ERICH3, ETS2, EZR, FAM174A, FAM216B, FAM229B, FAM3D, FAM81B, FANK1, FDCSP, FHAD1, FOXJ1, GABRP, GON7, GSTA1, GSTA2, GSTP1, H2AJ, HMGN3, HOATZ, HP, HSBP1, HSP90AA1, HSPB1, HSPH1, IFI27, IFITM3, IFT172, IFT22, IFT25, IFT43, IFT54, IFT57, IFT81, IFTAP, IGFBP2, IGFBP7, IK, IL33, JUNB, KIF21A, KIF9, KRT15, KRT17, KRT18, KRT19, KRT5, KRT8, LAMB3, LDLRAD1, LGALS3, LRP11, LRRC23, LRRC26, LRRC46, LRRIQ1, LTF, LYZ, LZTFL1, MAP3K19, MGST1, MLF1, MMP10, MNS1, MORN2, MORN5, MRLN, MRPS31, MS4A8, NDRG2, NEK10, NME5, NPHP1, NQO1, NUCB2, NUDC, NWD1, ODAD2, ODAM, ODF2L, OMG, OSCP1, PCM1, PHLDA1, PIERCE1, PIGR, PIH1D2, PIP, PKIG, PLAC8, POLR2I, POSTN, PPIL6, PPP1R1B, PPP1R42, PRDX1, PRDX5, PROM1, PRR4, PRSS23, PSCA, PSENEN, PTGES3, RNASE1, ROPN1L, RPL10A, RPL13A, RPL3, RPL4, RPS25, RPS9, RRAD, RSPH1, RSPH4A, RSPH9, RUVBL1, RUVBL2, S100A2, S100A4, S100A6, S100P, SAMHD1, SAT1, SAXO2, SCGB2A1, SCGB3A1, SEC11C, SELENOW, SERPINB3, SERPINB4, SERPINF1, SLC12A2, SLC44A4, SLPI, SMIM22, SNTN, SPA17, SPACA9, SPAG1, SPAG16, SPAG17, SPAG6, SPATA18, SPEF2, SPMIP6, SRI, SSR4, STATH, STK33, STOML3, SYAP1, SYNE1, TAX1BP1, TCN1, TCTN1, TEKT1, TIPE1, TMBIM6, TMC5, TMED3, TMEM190, TMEM231, TMSB10, TNC, TP63, TPPP3, TSPAN1, TSPAN19, TSPAN3, TSPAN6, TSTD1, TTC29, TUBA1A, TUBB4B, TUSC3, TXN, UBB, UBL5, UBXN10, UFC1, UGT2A2, VMO1, WDR54, WFDC2, XBP1, ZBBX, ZG16B, ZMYND10
